Paper: PMC11480619
Gene lists read by software from the paper's tables and supplementary files (Rummagene). Names were converted to human gene symbols, whatever the organism studied; row order is not kept.

Column: APJCP-25-2421.nxml-Table_2-Genes
Genes (5): BTG1, ETV6, IKZF1, PAX5, RB1
